Paper: PMC11448288
Gene lists read by software from the paper's tables and supplementary files (Rummagene). Names were converted to human gene symbols, whatever the organism studied; row order is not kept.

Column: 12917_2024_4014_MOESM1_ESM.xlsx-1_LSCC-L_T0-Gene_name
Genes (27): ADAM9 C8G COLEC12 CRISPLD2 CYB5R3 DNAJB9 DNAJC16 DNAJC3 ERAP1 FASN FBXO38 FST GRN HHIPL2 MMP24 NAGA NLRP3 PCDH15 PDIA3 PGK1 PKM PPIB PTGDS S100B SERPINA3 SOD3 SPAM1

Column: 12917_2024_4014_MOESM1_ESM.xlsx-2_LSCC-C_T0-Gene_name
Genes (49): ABO ACTB ACTN2 ALDOC ALPL ATOX1 C1S C8B CFL1 CLSTN1 CNTFR COL18A1 CST3 ECM1 EFNA1 EZR GAPDH GFRA2 GLTP HPSE HSP90AB1 HSP90B1 IDH1 IFT56 IGFBP7 LIPG MARCKS MARCKSL1 MDH1 MFGE8 MSN MYL2 MYL3 PAEP PEBP1 PRDX4 PTMA RAB2A SCGB2A2 SLC22A9 SORT1 ST14 TIMP2 TKT TNNI1 TPI1 TUBA1B VNN1 YWHAE

Column: 12917_2024_4014_MOESM1_ESM.xlsx-3_LSCC-L_TF-Gene_name
Genes (28): CD59 CEP250 CHI3L1 CRISPLD2 CTSD CTSS DNAJB9 DNAJC3 EFNA1 FURIN GAPDH GCC2 GLG1 GOLM1 GRN GRP IGLL1 LBP LCP1 LIPG MARCKSL1 PRDX4 PTGDS SDF4 SKIC3 TIMP1 TIMP3 ZFP37

Column: 12917_2024_4014_MOESM1_ESM.xlsx-4_LSCC-C_TF-Gene_name
Genes (37): ABO AEBP1 ALDOC ALPL BTN1A1 C1GALT1C1 CALB1 CNTFR CREG1 CTSA EZR GALM HP HSPA8 IARS1 IDH1 IDS IGFBP7 LGALS3BP MYL2 NLRP3 PDXK PEBP1 PKM PLTP PNP PPA1 PRKCSH RTP4 SCGB2A2 SDC2 SH3BGRL3 SORT1 TKT TXN VAT1 VNN1

Column: 12917_2024_4014_MOESM1_ESM.xlsx-5_HSCC-L_T0-Gene_name
Genes (40): ACD ADGRG1 AHCY ART3 BGN C1GALT1C1 C8G CD46 CD81 CHI3L1 COTL1 CST3 FABP5 FCGBP GRN GRP HRG HSP90AA1 LCP1 MARCKS MARCKSL1 MDH2 MSN MSTN NELL2 PDIA4 PDIA6 PGK1 PRDX4 PRSS23 PRSS8 PTMA RHOA SDC2 SEPTIN5 SERPINA3 TGFB2 TGFBR3 TIMP1 VIM

Column: 12917_2024_4014_MOESM1_ESM.xlsx-6_HSCC-C_T0-Gene_name
Genes (26): ABCG2 ALDOC ASH1L BTN1A1 CCDC191 EFCAB14 FN1 GALM GPC1 GPRC5B HPSE LIPG MAP3K3 MIF NT5E NTN4 PCDH15 PLBD2 PPP1R7 SELENBP1 SLC60A2 TMBIM1 TP53BP2 VNN1 VPS13D XPO4

Column: 12917_2024_4014_MOESM1_ESM.xlsx-7_HSCC-L_TF-Gene_name
Genes (47): ACD AHCY APOC3 ATOX1 B2M BGN C8G CD320 CD81 CHI3L1 COTL1 CRISP3 CRISPLD2 CRTAC1 DKK3 EEF1A1 EFNA1 ENO1 ERAP1 FABP4 FASN FBLN2 GNPTG GOLM1 GRP HRG HSP90B1 LTF MAJIN MARCKS MMRN2 NDRG1 PDIA4 PGAM1 PGLYRP1 PKM PLBD2 PLTP PRSS22 PRSS23 PRSS8 RHOA SH3BGRL3 TGFB2 TGFBR3 TIMP3 VIM

Column: 12917_2024_4014_MOESM1_ESM.xlsx-8_HSCC-C_TF-Gene_name
Genes (37): ADGRG1 AGR2 ALPL ATP6AP2 CEP250 CLSTN1 CP CST6 CTSL DAG1 FABP3 FCAMR FOLR1 FURIN HYOU1 IGFBP7 LAMB1 MARCKSL1 MDH2 MIF MINPP1 MUC15 MUC20 PEBP1 PPIA PRKCSH SDC2 SDF4 SELENBP1 SELENOM SIL1 TMBIM1 TNFRSF21 TXN TXNDC5 VNN1 YKT6
